Paper: PMC9581054 (part 3 of 4)
Source: Rummagene, which extracts columns of genes from supplementary tables. Genes are given as human symbols even where the study used another organism, and not in the table's order.

Column: Table1.XLSX-C_Lit-SI_PPI_interfaces-Gene_1
Caption: Click here for additional data file
Genes (2200): ITGB3, DNAL4, KATNAL1, UBL4A, PSMA4, RNF181, RAD18, MOB1B, CASP9, SERPINC1, NCK1, STRADA, CENPA, RAB7A, BTBD3, NUP37, ITGB7, TCF12, FAM20C, E2F2, PIAS2, FNTB, DSTN, CDK7, UBTD2, INTS3, HBD, COPS5, DVL2, HDAC4, OSMR, RAF1, FANCD2, SGO1, PPP1CC, PSMC2, ATP8B4, STXBP1, CHMP4B, GLMN, EDC3, IL6ST, CLEC12A, SH2D1B, ATP8B1, HLA-DRB3, DYNLRB1, GABBR2, KAT2B, ZNF71, CPSF3, TRMT6, DAXX, PRKCZ, RARA, HOXD3, ATG5, IRAK4, SRC, ACTN3, NTSR1, CATSPER2, SAE1, LMO1, HDGF, CIC, OPTN, KRT5, RAD51C, FERD3L, GPR18, PYGM, RBM7, PYGL, AURKB, KANK2, SH3GL1, SEC23B, WDR59, PDLIM5, WNT3, CD274, NPRL3, MLPH, RBBP5, RDX, MAP2K5, RNASE1, KBTBD7, PLK3, OTUB1, CAB39, SNRPD1, NEK1, MAPRE3, SMAD1, BTBD2, HACE1, CYSLTR1, ARNT, KDM2A, TNFRSF11A, F13B, UBA2, STX11, HLA-G, RFC1, BDNF, POP7, NAP1L2, MAP2K1, FZD8, LYN, S100A10, IKZF1, VEGFC, VGLL2, KISS1R, ATG3, KCNA3, NDUFA6, RAB9A, CRHR1, STAG1, MAPKAPK2, ATL3, FOXH1, DIABLO, ZNF343, UBE2L3, BAX, RAC3, PDCD6, ZNF655, PPBP, SYK, CNR1, PSMA7, RXRG, TRIM21, SNX9, CCT4, XRCC3, CHMP1B, CNR2, FOS, RIT2, PACSIN3, AGFG1, AQP6, SNRPF, KRT75, ZNF768, NPHP3, NELFA, GRAP2, MYLK2, HOXC8, GIGYF1, HNRNPH1, ERCC2, STAG2, UBE2W, PCOLCE, GOLGA2, RAD23A, PIK3CA, SEPTIN4, DYNLL1, HNF1A, SKIL, ZNF76, NTRK1, NSMCE1, ILF2, NUP54, TEAD4, H2AC8, DYNC2I1, UBQLN4, DBF4, AP4M1, RAC1, BCL2L1, SRSF2, TGFBR1, IL6R, POLE2, CDC45, RAB27B, SMAD3, PPP1R13L, SULT1C3, SH3GL2, FOXK1, MYRIP, JUNB, ATF4, NABP1, BBS4, LAGE3, TNNI1, ADRA2B, EIF4G1, ADRB2, TJP3, ISG15, PPME1, AIMP1, ID3, IL15RA, ZNF436, KPNA3, ZNF24, BPGM, EHMT2, PAN2, SH3KBP1, GINS1, STK25, BCL2, CSK, PSMB7, DNAJB6, MAPK7, RRAGC, EXOSC3, MLH1, FASLG, MNAT1, BRAF, PRDX2, PAIP2, CDK4, LYRM4, TRIP13, DCAF1, UBQLN1, KRT37, SNRNP70, HNRNPCL2, RNF115, IGF1, PUF60, MEFV, EDNRB, ZNF449, ELOB, NFATC1, RAMP1, SKA2, TRPV5, AKT1, PPARG, EP300, FOXA3, STX1A, ZBTB24, CSNK2A1, GCK, CRTC1, LHX4, MAP3K3, PIK3CB, ZNF473, SYTL4, LDB1, ZNF329, ATP5PB, SRPK2, TRAF2, CSF1R, POLR1B, ERBB4, HBZ, PDK3, SMAD4, ID1, CASP3, FAAP24, DDX56, MAPK14, RBMX, PGBD1, CCND2, LSAMP, ARFIP2, EZR, PBRM1, PDHB, TRIM27, PSMD11, FNIP1, IKBKB, RRAGB, CARD18, PSMD9, PSMC1, UBQLN2, NDEL1, CALCRL, TNKS2, KCTD13, CTNNBIP1, DIS3L, BNIP3L, EXOSC4, KRT17, DDX39A, STK11, NCBP2, HSPBP1, CALCOCO2, DYRK2, LIMS1, TGFB3, CDKN1B, HOXA5, PPP1CA, RBMY1J, TBX22, NCOA1, EED, PAK2, NEFL, TBX15, AGO4, KRT6B, COPG1, S100A14, PLXNC1, BTG2, GSTM5, BCAR1, PFDN4, PGRMC2, RRS1, NRP1, MECP2, S100A16, TNPO1, E2F3, PPP2R2B, NAP1L3, PSMA6, DLST, LHX6, COPS4, BMPR1B, STX7, PPP1R15B, PAFAH1B1, IFT70A, GIP, CLIP1, RANBP2, RALB, BOLL, NPM3, BIRC5, CHUK, ARPC1B, BOLA1, SOX2, DNAJC7, TUBA1C, PPP1R13B, KIF13B, SNX2, UBE2V1, TWIST2, PAN3, ENAH, TNNC2, ARR3, BMP1, RPL11, IFNG, SEPTIN7, ADRA1B, CRTC2, AGO2, RPS6KA1, GINS4, PPP3CC, METTL3, LSM7, TLR6, GINS3, NSF, S100P, SCNN1A, COL5A1, PPP2R5E, NME3, PCBD1, HTR2B, DPH3, EIF2B1, ZBTB7B, TNFSF14, RNF13, XIAP, VDAC2, CDK5, HIF1AN, FBXO27, RAP1B, PRKCA, BCL9, RBMX2, INSR, BCL10, HOMER3, CHAF1B, KRT15, ZBTB42, ITGAL, UBE2Z, ALDOA, RRM2, MCIDAS, POLD4, CNOT1, LRPAP1, ASAP1, FOXP1, TPCN2, TFEB, KNL1, ZNF275, GRB10, STX4, KRT28, MEX3B, HGS, CDC23, EFS, BBIP1, MFN1, LSM8, RAB10, RAB12, TRIAP1, SPDYA, VENTX, DOT1L, EIF4G3, CCL13, ANKRD28, TCP1, ASCL4, C3, PROP1, KRT34, SMC3, RALGDS, KRT24, ASH2L, LRRC8C, ABI1, CUL4A, UBTD1, TRIM33, TNFRSF4, RIPK1, KRT35, CRBN, H3C13, AURKA, PAX6, CDK1, LRRC4, IFT46, MAGOHB, HBB, GEMIN6, ASF1B, IFIT3, STAT1, KCND3, NEK9, PCCB, STK4, SMARCB1, ZNF20, ZNF101, ZKSCAN4, BATF, UCHL5, EIF4A1, FOXP4, EXOSC5, CDON, TAF1, RAB8A, RPS27A, CHMP6, NXT1, TIMM9, SUV39H1, PRKAA1, TIPRL, SNX4, NCKAP1, ALOX12B, GTF2A1, SNAP29, GHR, FAS, ABCD3, RAB3IP, ZNF446, KRT83, NFKBIE, LY86, HDAC2, TIRAP, MAP4K1, MTF2, KLF10, GPR39, TRAF1, EFNA2, OAZ3, CCL8, GABPB2, TAL1, MXI1, RWDD3, DYNLT3, SP1, NEK2, PPP2R1B, ACY3, RAB11FIP1, SIN3A, UBE2G2, HTR4, RHOXF2, FCGR1A, MOB1A, SOCS2, TP73, LSM6, EIF4G2, LMNB2, CDT1, NLRP1, NR5A1, NME1, CASC3, ZSCAN21, CEBPA, DNAJC15, HYCC2, RPGR, L3MBTL3, KHNYN, COXFA4, MAT2B, DCUN1D1, ZNF639, RCOR1, MID1, BAG4, ABRAXAS2, VGLL4, PSEN1, MED10, PAK3, ACD, ZNF547, RAB5A, ITGB5, BBS1, SNIP1, MRPL38, AZI2, NCF4, CPSF7, BUB1B, MIS12, YWHAE, SRPRA, GABARAPL2, PLXNB1, MCM6, BABAM2, NPRL2, GDI1, TERF1, NUP107, RNF126, TNFSF11, CCNA2, LAMTOR5, CSF2RB, MKKS, AMOT, AQR, SF3B2, FOXD4, TERF2IP, DPYSL3, IVD, MAFB, ORC5, TRIM23, MMP2, PSMD2, PSMD10, NECTIN2, GAK, ARRB2, RAD23B, UBA5, CDCA8, PSME2, CEACAM6, MPZL3, GSTA4, SPSB1, ABL1, TRIM24, SHC1, SH3GLB1, NCOR2, CANX, IRF6, PSMB4, PPP2CA, UPF1, MYO1E, CELF5, SMC2, KRT6C, KMT2C, KRT13, KCNJ18, C1R, HOXD4, TP53, CUL5, SNX30, MAGOH, DPY30, MAP3K4, MCCC2, CDKN2B, UBE2E3, UBA3, DRD4, SOCS1, HLA-B, CD74, SDHB, CAP2, CNNM1, ZNF426, MCM7, PDIA3, PRMT1, STK3, SORBS2, CDC16, GNAI2, RRAGD, USP1, PBK, GCC2, CEBPB, HESX1, FBXW11, KRT2, RANGAP1, SPTLC3, EIF4EBP2, NCF2, SPRY2, HBA2, KRT18, RIT1, AZIN1, HSPB2, EIF4A2, MAP1LC3B, PHF19, EEF1G, MYD88, PKIA, EIF3M, ZNRF1, MTMR8, VPS36, RASAL3, NFKBIB, TNFSF10, SHANK2, HSPA4, WDR20, ZNF263, HSF1, APLNR, RELA, ATP8A2, HSPB7, CEBPD, CAVIN1, SNAI1, CCR5, ATF3, RBL2, AKR7A3, KHDRBS1, PSMB10, NXF3, PPP2R2C, VAMP4, PDHA1, VAMP5, DKC1, H3C12, LIG3, GFRA3, SUPT16H, PEF1, RBM39, E2F1, UBC, POGZ, CDH5, FOXP3, CASP6, ABI2, GPSM2, HTR1A, TAF10, USP18, GSTM3, CASP8, TAF5, ORC1, ARPC3, AP3M1, SYT2, PMAIP1, RBBP7, HOXB2, DFFA, ARHGDIB, DNMT1, HOXA1, SRSF3, MAPK3, STK26, GSTA5, RPA1, S100A9, PPP1R16B, OXSR1, TRIM39, ROBO1, PDCD4, PACSIN1, SEPTIN3, S100A7, MICA, FBXL15, CRKL, VPS16, RUNX1, GJA5, DGCR8, EHMT1, EXOSC2, GSTM4, COPS7B, STX6, FOSL1, CBR3, STX3, ERCC1, KRT71, POP4, LAMTOR1, RAB11B, KRT6A, PSMB3, NEK7, NFKB1, CRK, EZH2, SNRPG, LRRC8B, CHD4, MAPK9, BMP2, PPP2R1A, GLRX3, TINF2, PRPH, C1QA, LIN7A, CHMP4A, GUCY1B1, AVPR1A, DCTN2, MMP14, ZFYVE9, NKX3-1, IRF9, INPPL1, RAD51B, S100Z, ETF1, RABGGTB, CACNA1I, COPS8, SHC2, ARL2, MT-CO2, NEDD8, SMAD2, HSPA2, RAB11A, PRDX4, PRPF4, APP, ZSCAN12, SMAD9, GDI2, COPS6, EIF2S3, TARDBP, BABAM1, UBE2D4, CBX3, FBXW9, MTDH, RAP1GDS1, DNAJB11, NTN1, SMG9, TRAPPC1, CNKSR1, ULBP1, NOP58, ITGA5, MND1, VTI1B, DOCK2, PDE6D, PGGT1B, TNF, TRIM3, PRPSAP1, FBXW7, LCK, OPRK1, CRYBB2, RAB25, MAP1LC3A, PDK1, MRPL50, EFNB3, ACTN1, DUSP10, GIT1, ARF6, FKBP8, ZSCAN9, SRSF7, RB1, SCML2, ZNF483, EPO, APPL2, PFKL, LAMTOR2, APAF1, CORO1C, PBX1, TESC, PRKACA, WBP4, SH3YL1, SRSF10, IL20RB, NOB1, VGLL1, OXTR, HSPB8, PABPC1, U2AF2, ELOC, CCT7, SULT1B1, GMNN, MAPK11, KLHL20, TRAPPC6A, PARD3, GPS1, MRPL9, FFAR2, NAA15, FYN, ZNF57, ZNRF3, RPS6KA3, ITGAV, RUVBL1, NDUFA9, RNF4, ARHGEF19, TIMM10B, SEPTIN6, MAOA, SNX6, ELL2, NTNG2, IMPA1, EME2, CAND1, STING1, DDX17, RNF111, TNRC6C, GSK3A, KCNJ15, UVRAG, TRIM50, KRT38, PSMD12, HBQ1, MYBPC1, UBXN7, BMI1, CXCR5, ZSCAN30, ZNF165, UBE2T, GRB2, CRYBA1, SYTL3, EIF3F, SUMO1, DRAP1, CRYAB, SHC4, ARHGEF1, ZNF408, PYM1, S100B, TUBGCP3, NDP, NDUFA2, SULT2A1, PTPN6, PSMA5, UPF3B, ERCC3, LRCH3, CACNB3, PHC1, HEBP2, TRIM8, RBM3, PPP1R7, XRCC2, PSMB6, IL20RA, SRPK1, ZBTB8A, KRT25, PRTFDC1, SMARCC1, SKP2, GIMAP2, DNAJA2, CKS1B, PCGF1, SYTL1, PLXND1, PFDN5, NUF2, USF1, ARIH2, S100A1, DDX19B, NECTIN1, MYO18A, PPP1R2B, TPM3, GGA2, GRK2, ULK1, CLK3, PCGF2, GNA13, ZBTB26, FSHB, FOXO3, SEPTIN5, ANAPC2, STRN4, FBXL12, PPP1CB, MKNK1, FKBP1A, PGF, DPYSL5, SETD1A, SUPT5H, STOM, RAD9A, RFC4, BAG3, BMP4, EDNRA, GEMIN5, YES1, FEN1, TLR2, KIR3DL2, SLMAP, TRA2A, MLLT3, CDC5L, VLDLR, PDGFRB, SKP1, INKA1, FGF2, BIN2, P4HB, SNRNP40, ZKSCAN7, CNOT6, PLAU, CDK6, RHOU, HLA-F, KIR2DL3, EIF4A3, NDUFAB1, CCNC, KPNA6, LSM3, KCNIP2, FOSB, SEPTIN11, BRK1, CHD7, TNFSF13B, POLR1C, AFF4, BMF, KLRG1, TLR4, MAP2K2, SULT2B1, GFAP, ZNF383, TAF11, ASB15, EIF1AX, RNASEH2B, RBP4, ANAPC16, ORC3, GTF2H1, ZNF485, EXOC2, KRT26, PRKAG3, RXRB, ANGPT2, RBCK1, TRIM31, CDH2, KATNBL1, ARRB1, RBAK, UBA52, SEH1L, WWTR1, IFIT2, GET4, BRCA2, TESK1, EIF3B, USP12, EIF4ENIF1, KRT14, UQCRC2, MTA1, UBB, PDCD1, SIX1, DPYSL2, PPP2R2A, H2AX, NOG, USP46, NSFL1C, MAP3K1, PPP2CB, MAT2A, GABARAP, PTPRS, PHF12, ZNF835, ABL2, IL6, NDUFS7, KIF3C, DRD1, KRT86, CD1A, NFKBID, CCL21, SNAP23, PRPF6, PCGF3, CUL4B, UBE2E1, SEC13, CTDP1, RNF19B, FBP2, CHM, RAMAC, NUP50, MSH3, RPSA, MYBL2, NFKBIA, EEF1B2, BCKDHA, NTNG1, SPAG9, RPLP2, SH3GL3, ZBTB48, TIA1, ARHGEF2, CRYBA4, GJA8, NCF1, EIF3H, NFYC, RING1, PRKACB, NLRP3, TGFBR2, SCRIB, S100A11, NDUFS6, NCR3LG1, HUS1, CLTA, NTRK2, CIRBP, PFDN2, EPC1, CDC27, MYO19, MT-CO1, IL12A, ZNF260, MEOX1, CCR3, PSMC6, IL10RA, ORC2, MSH5, B2M, WDR24, CCNB1, BUD23, VPS29, RNF43, ACTN4, ZNF286A, LSM2, PPP2R5D, ZNF8, LATS1, SEPTIN2, ANAPC5, CALCOCO1, CNOT6L, STT3B, ELMO1, GGA3, GTF2F2, DCP1B, LILRB1, CTNNB1, LMO2, FBXL3, CTBP1, PFKFB3, CCND1, AP2M1, JUP, NRAS, SSBP3, POLR1A, TRIB3, ITGB6, PSMD14, RRP1B, ERBB2, RALBP1, AIMP2, DDB1, PPP4C, ECI2, EZH1, KLHL24, GTF2A2, SKI, KRT31, RNF114, RNF144B, ADRA2C, EPS15, BCL2L11, WWP2, TRAPPC3, LTV1, IFT74, MCM4, RAB1A, KRT19, KRR1, SCAND1, NAPB, BAIAP2, STX19, HEXIM1, STX12, TLX1, BCAS2, ZNF175, ZNF660, BCAR3, MFAP1, CXCR4, RPAP3, CAMK2A, ZKSCAN3, CNOT7, APC, TARBP2, PIAS4, UBE2I, USP14, CDK3, CPLX1, CENPS, PTGES3, CXCL10, CHMP3, UBE2D2, NPC1, PARVB, MCM2, CNOT3, EMSY, RABEP1, S100A4, CDC37, UBE2U, PTPRT, NOVA1, DSN1, EIF3E, YWHAZ, IK, WASF2, XRCC5, ADRA1A, MAP4K2, WDR77, TRIB1, MAX, FOSL2, ZNF774, TNNC1, VPS26A, IGF2BP1, EPRS1, PPP4R1, KHDRBS2, PAK1, CDC37L1, LRRC32, RHOC, KLC1, MAPRE1, LRSAM1, CHRNA5, UBE2D1, VPS25, WDR12, STK24, BMAL1, OSGEP, EIF3L, EIF3A, PYGO2, PRKAB1, UBXN6, HEXB, VIM, ILK, SEPTIN12, PRKAG1, GGA1, PRKCI, GTF2H4, HLA-E, PBX4, PCNA, ARAF, NEO1, BBS9, NCK2, CSNK2A2, IGFBP1, SLC7A5, BRCA1, STK38L, GMIP, KCTD1, GNAI3, LMAN1, KRT16, UBA1, TEAD3, CCL5, CITED2, NFYA, CCNI, MTREX, ANKS6, SNX1, HBS1L, ESYT1, NPM1, PSPC1, MRPL54, KRT76, ZNF837, CYCS, CHRNA7, IL33R, IL13RA1, LSM10, RNF167, SNW1, ISX, SNRPB, EIF3I, PPP1R12A, IGF2BP3, STX1B, BTRC, PSMA2, SRSF4, DZIP3, MCL1, CRADD, NOP56, GP9, APOH, RRAS2, RAB3D, MPP7, BRIX1, MTA2, SKA1, CDK8, BBS2, IL12B, ZNF451, ANAPC13, PAFAH1B3, IL1RAP, ARL3, MAPKAPK3, HRAS, BAK1, KIF3A, ZBTB47, NAA50, PLEKHG4B, CD1B, ANAPC15, FAF1, XAB2, ZBTB10, CDK18, LEMD3, SGTB, DYNLRB2, BECN1, IL2RG, PHC2, VAMP8, MTMR12, NABP2, EIF4E1B, KPNA4, KLHL13, PSMA1, SPEN, RANBP10, TAP1, CDC6, LSM5, ARPC1A, MRGBP, RPS14, FBXW8, HSPA1A, BAG5, PSMB5, UBE2D3, GSK3B, IL2, BMAL2, EIF2B2, NHERF2, KRT81, NUP62, DHX16, ZNF397, CAPZA2, RND2, RBFOX2, PARVA, POLR2C, PLCG1, EPHA4, PRKAR1A, OXCT1, ATG7, ZSCAN18, ZBTB34, NTN3, CRP, COPS3, CTPS2, TRIM62, UBE2L6, YWHAQ, ATP6V1C2, RAN, ZNF620, TUBG2, IRAK1, MAD2L1, AGT, ORAI3, F7, SOD1, RYBP, ATP6V1E2, SNRPD3, H3-3B, DYNLT1, PRKAB2, TLR3, ZNF526, RAET1L, FBXW4, PIK3R3, CTLA4, ARPC4, ORC4, VAPA, GRPEL1, MEOX2, KMT2A, MCM3, SNX5, CHRM3, SH3BP5L, YWHAH, JAM3, TRAF5, PTK2B, ZBTB18, TRMT112, NFKB2, SUMO3, CAMK2D, NES, WDR48, SSTR3, FGF1, DPF2, RND3, PKMYT1, DYNLT2B, UBE2E2, VDAC1, S100A3, LMNA, HNRNPCL1, BFAR, PRKAG2, CDC40, POU6F2, PARD6G, GMPPA, AP1M2, ULK2, PHLPP1, BCL2L2, PRIMPOL, ATP8A1, NCBP1, TRAF3, C1QTNF9B, AFF1, TAF9, SFPQ, HFE, LNX1, KCNJ10, RPRD1B, FBXO4, H3-5, LHX8, FUS, MYO10, GP1BA, CALR, IRAK2, PF4, SFN, YAP1, NCSTN, STIM1, TAB1, EXOSC7, NIPSNAP2, ZSCAN16, PRPS2, POLR2G, CFL1, NUBP2, STAU1, AKT1S1, CUL3, CHFR, FARSB, RMI1, RAB11FIP5, TF, HBEGF, COX5A, CCNE2, CDK2, RBPJ, TUBA1B, HLA-C, USH1G, RAB3A, GLRX5, HYPK, GIT2, IQGAP1, CAPN1, CREB3L3, ANAPC10, HYCC1, SF3A3, GON7, RPP25, CD47, TUBA1A, PPP2R5C, ATF2, PTP4A2, EPHA2, ANKHD1, EYA1, SFMBT1, ATP7B, ERI1, SP4, HBG2, GABPA, SHD, ALDH1A1, FBL, RBSN, TRAF6, BOC, CHMP5, FOXC1, AP1S2, HLA-DRB1, RUVBL2, CDK14, BRF1, FBXL6, PRKCE, ESYT2, CBX8, IL7, SRSF6, HSPA5, LRRC8E, IGBP1, KRT39, SOS1, COL4A1, RET, HLA-A, NDUFS2, USP7, PIK3CD, MST1R, HTR2A, MSTN, SEMA3E, RARS1, OAZ1, TBP, YBX1, TNFRSF6B, MSN, IL22, SH2B1, LNX2, MYC, DCTN1, ZHX2, CBX7, H2AZ1, ATP5F1B, PDPK1, ABCG8, NBR1, ASAP2, MSX2, SRSF1, NRG1, PFKFB4, DHX15, VCP, EFNA5, KRT33B, XRCC6, PIK3R2, MEIS1, CASP10, AURKC, KRT8, BBS5, RAB3IL1, RNF7, ZSCAN32, ACTG1, FBXO44, H2AB3, POLA1, MAP1LC3C, KPNB1, CASP7, RAB3C, RBM8A, AXIN1, ESR1, PRDM14, SH2B3, PSMD7, UTP4, SF3B1, CYTH1, EEA1, HDAC1, MAD1L1, CSF2, ATG4B, HJURP, RAB1B, FOXO1, LRP6, UBE2B, CPSF6, MYBPC2, ZBTB6, IFT25, DYNLL2, CKS2, ARHGEF7, CWC22, TADA2A, DCP1A, POLE3, MMP9, SMARCA4, FLT1, DSC1, TFDP2, ZXDC, ESRRG, TAF6L, WASL, DICER1, BIRC3, EXOSC8, PKNOX1, PPP1R3B, HOOK1, UNC119, HIF1A, EXOSC1, LIG4, PPP1R2, LRRC40, LMO4, PSMB9, RHOQ, KSR2, STAM2, ASPSCR1, TFDP1, PAK5, PLK4, LILRB2, RICTOR, RGPD6, NME4, PPARGC1A, SHOC2, PPP1R8, PEX1, KCNA1, MAP2K6, ZNF394, EXOSC10, RHOA, LDLR, KRT3, BAD, CDK13, ADRA1D, PEX19, HLA-DMA, ZNF572, RARG, USP11, VAMP2, JUN, CFH, COPB1, SORCS3, DVL3, TP63, SEPTIN1, ATP6V1D, HTR3D, ZNF202, MICALL2, IRAK3, CHRM4, ADORA2B, KRT79, CREB1, ZNHIT3, PRPS1, CDC20, PSMC4, RPP30, TRA2B, NECTIN4, SEC23A, SF3A1, ZMYND8, WASF1, CYTH4, INTS9, KRT40, ZNF587, KMT2B, PRKAR2B, POLR2J3, C1QTNF8, MCM5, DVL1, SNRPA, MEF2A, ATP5F1E, MAD2L2, TP53BP1, USP17L30, KIR2DL1, MDM4, NCOR1, TAX1BP1, POLG2, KRT80, BMPR1A, MRPS27, RCC1, HSH2D, RNF113A, ANG, ADORA2A, UBE2N, MTMR9, ACTL6A, TXK, MIP, RPS6KB1, ADGRL3, ZSCAN22, NEUROG1, VDR, RANBP1, E2F4, BAG2, RAP1A, MTOR, RNF2, CEBPG, GTF2H2C_2, POU3F2, KRT20, SNRPB2, HNRNPD, CAVIN2, STN1, PES1, POLR2A, ALKBH8, FGFR3, XRCC4, ERGIC3, MBD3, ADRM1, IL10RB, CD2BP2, KCTD10, SENP2, ZNF121, MAP3K5, RACK1, ZNF438, ZBTB5, IL5, ATG101, PKNOX2, ADORA1, FGF23, PPP3R1, PRPF8, RHOV, TIGIT, ELP3, NDUFS4, TRIM11, LIN9, STRN3, MTA3, RUSC2, DPF1, FN1, GDF5, TUBGCP2, KRT32, TXN, IFIT1, STXBP5L, ACTR2, TLR10, GSPT2, GCG, VPS26B, KLRK1, CHN1, BID, EME1, NDUFA12, GNG2, RPTOR, ARF1, PPP2R5A, NFYB, IFT22, ATP1B1, AEBP2, NAE1, RAB24, PPP5C, SUMO2, KDM1A, JUND, ITGA2, TMED7, SNRPE, SNX32, MYH9, CCNK, EIF4E, CKMT1B, UQCRC1, PKD2, CBX1, VAMP3, CLNK, GEMIN2, CREBBP, HTR3C, CNTN1, TCF3, MAVS, PYDC1, ITGA4, CDC50B, LAMTOR4, ZNF212, PRDX1, MAP2K3, RASSF5, KITLG, KPNA2, SRSF9, POLD3, TRIM17, IL2RB, MAPK1, MAPK6, RAB4A, BIRC2, CCND3, RXRA, JDP2, TNIP3, EMD, CNNM3, BACH2, KRIT1, CAMK2B, RRAGA, NGF, APLP1, RPA2, MTNR1A, IKBKE, TRAPPC4, HTR2C, CCNB2, UIMC1, SFMBT2, RABIF, SEPTIN9, FYCO1, CDKN2D, RIPK3, CBX5, RBBP4, KRT4, NTM, TCEA1, ZNF213, RAE1, GTF2E1, SHARPIN, ACTB, UPF2, ZAP70, GJB1, PIK3R1, HSPA8, KLHL3, PSMC3, PSMB2, NCAPG, CCL17, ATP8B2, PPARD, SAT2, STX16, PARD6A, AP4E1, WDR5, ITGB4, PRDM5, SH2D1A, KRT27, PRIM1, EIF2AK2, RFX5, FGFR2, TPM1, IPO13, PARVG, ETFA, TAL2, SRP9, IKZF3, CD244, ATP5F1A, ELF2, FBLN5, SLC15A4, AP1B1, PRKAA2, RNF11, GNAI1, RAC2, NDUFV1, IKBKG, VAPB, RHOJ, CDK5R1, RAD51, ZNF79, BUB1, NIFK, FHL3, ITGB2, TOM1, UBXN8, EFNB2, RAD51D, AP1M1, TEAD2, CUL2, RNF125, PCBP2, WDR4, JAK2, CUL1, ASF1A, FGA, PIAS1, CDC25C, SHH, NECTIN3, NGLY1, TSN, PIK3C3, RILPL1, EGFR, RBX1, PTH1R, ARL6, SPOP, LSM4, MSH2, DES, WDR82, SNF8, PDLIM7, ZNF19, TRIM59, HLA-DQB1, IL4R, CCNA1, IGF1R, PYGO1, TBX19, DLD, PRKCB, NOTCH1, PPP2R2D, CD200, ZBTB2, SNRPD2, PSMA3, NOTO, PF4V1, VBP1, ARHGAP1, SFRP1, ITGA2B, EPAS1, EXOSC9, HSD17B11, NEK8, MTNR1B, SMARCA5, ZBTB9, LDHB, TRAF3IP3, HSP90AA1, SKA3, NDUFS3, POLR2E, SF1, PLXNB2, FZR1, SNUPN, PBX2, KEAP1, HNRNPM, KCND2, ARHGDIA, SPC25, IDH3A, ZNF317, GABARAPL1, GPN1, CHEK2, ATRX, IL13RA2, TRADD, VPS28, ARL16, DYNC2I2, KLHL5, KDM2B, UBE2K, CCL26, HNRNPA1, BRCC3, PYDC2, MICALL1, VHL, LRRC8D, GATB, DIS3, CDC42, ANAPC1, ACBD3, CDK9, FGFR1, PARD6B, LHX2, KLRC1, S100A2, ARFGEF1, UBE2V2, PAIP1, TP53BP2, PNRC2, OCRL, HTR3B, YWHAG, CRX, NR1H3, YWHAB, PXN, CAPN2, PTP4A1, POLR2F, TARS3, KLHL12, ZBTB1, HSPB1, GATAD2A, MYCN, AANAT, IL18R1, KRT72, PSMC5, DCC, PPP1R9B, CHN2, RAB19, UBXN2A, CDKN1A, CNOT8, KDR, PLAGL2, MET, ZNF552, POLD1, MLLT10, COX6B1, ULBP2, ZNF792, CDK19, PPIL1, ZNF496, SIKE1, ZSCAN23, DENR, COXFA4L3, SOCS3, FBLIM1, ZNF417, TCF4, GTF2H5, RNF25, IFNA21, PSMD4, EIF2S1
